Gene lists read by software from the paper's tables and supplementary files (Rummagene). Names were converted to human gene symbols, whatever the organism studied; row order is not kept.

Genes (7): UBE2G2, BHLHE40, COL1A1, COL3A1, VCAN, AKAP9, WDR13
Column: crc-24-0032_supplementary_figure_s1_suppsf1.pdf-0-White

Genes (39): RPL10A, TCIM, RPL35, RPN2, RPS15A, GOLGA4, TKT, AKR1C2, F3, KRTCAP2, HOOK3, RHOA, AIDA, CERS2, AKR1C1, GLS, EGR1, LAMP1, RPS25, TNFRSF1A, ZFP36, FOLR1, RPL18A, ATP1B1, MGST1, JTB, FAU, RPS13, VAPA, RPL13, KRT7, NR4A1, COPA, HMGN3, RAB5B, RPS10, MAPKAPK2, KTN1, EEF1D
Column: crc-24-0032_supplementary_table_s1_suppst1.pdf-0-Gene

Genes (30): SUMF2, XRCC6, TSR3, NENF, LMNA, PGD, MANF, ANXA5, ASAH1, TOB1, PTMA, SCNN1A, FASN, FOS, ADIPOR1, RASD1, ADAM15, TM9SF2, PTP4A2, MSLN, ALCAM, PBXIP1, ALDH3A2, RPS5, CBR1, MCL1, RPS15, ERBB3, CXCL16, FOSB
Column: crc-24-0032_supplementary_table_s1_suppst1.pdf-1-RNF145

Paper: PMC11221527
